Paper: PMC12626291
Source: Rummagene, which extracts columns of genes from supplementary tables. Genes are given as human symbols even where the study used another organism, and not in the table's order.

Column: pone.0335513.s008.xlsx-SupTable4-Unnamed_5
Genes (156): SYBU FHL5 FGD6 THSD7A JCAD NCOA6 ANKS1A IL6R IL6 ARL15 ILRUN NBEAL1 ZFPM2 TSPAN14 ABCG8 GALNT2 ST3GAL4 EML1 TBX20 TCF7L2 PLPP3 C1S PHB1 TDRKH FGD5 LMOD1 GOSR2 SELENOI FKBP5 ARHGAP26 FNDC3B CREB3L1 PLEKHA7 FGF5 TMEM242 GUK1 UMPS CTSS ABCA1 SHROOM3 MIA3 MAD1L1 ZHX3 IGF2R DMD CDC25A COL4A1 GUCY1A1 CEP120 HTRA1 EXOC3L2 AKAP13 CHRNA3 PRKCE CTAGE1 ARHGAP42 MYO9B FNDC1 KCNH7 FLT1 CDKN2B SMOC1 PALLD FCHO1 FN1 TEK ASZ1 EDN1 SOX6 NEDD9 MMP3 APOC1 GPR149 N4BP2L2 B4GALNT2 LOX PARP12 LPA DAGLB SCML4 DNAJC13 PDLIM5 PROCR NEK9 RHOA OSM KSR2 HLA-B MTHFD1L KCNK5 CDH13 ARHGAP15 CETP CCDC92 ABO FURIN KIAA1217 SLC2A12 THADA PCSK9 PHACTR1 BCAS3 COMMD10 ATP2B1 CFDP1 C2 DAB2IP SWAP70 F5 GIP SMAD3 TNS1 SMG6 CCM2 LPL MAP3K7CL PECAM1 MRTFA MAST4 RPH3A ZNF827 CCDC97 COL6A3 RRP1B ACTR2 UNC5C LDLR DAB1 STAG1 SCARB1 RBPMS2 ACTRT2 ARID4A SERPINH1 MRAS BMP1 LIPA SVEP1 COL4A2 PLEKHG1 BMAL1 HDAC9 MYH11 ZC3HC1 LRP1 PTK7 AGT CENPW PTPN11 TMEM106B STOML1 HSD17B12 NPC1 EDNRA PLCG2 VPS11

Column: pone.0335513.s008.xlsx-SupTable5-Unnamed_25
Genes (131): RABEP1 BCLAF1 HEATR5B MSI2 LSMEM1 RBBP9 AFG3L2 CEBPB MTHFS AKAP7 POT1 MRRF TXN RTN1 CDH6 PHLPP2 FBXW5 C21orf58 FCGR1A AGL ENOX2 UBL3 LRPPRC ATP2A3 CHD9 KLF12 ALDH1A1 APBB1IP ANPEP PIM3 MAP3K4 DNASE2 ZC3H8 DNTTIP1 ADM ZNF451 HLX E2F2 CRTAP TADA2B MAPK8 HMGN2 TMEM168 TIMP2 BACH2 PCBD2 ZNFX1 MRPS9 TYMP ZNF831 HCFC1R1 KLHL2 NFU1 TBC1D22B CD86 ALPK1 MPRIP ARF1 MVP RAB1B SRSF6 FRYL SCAMP1 ABCB1 TPPP3 CACNA2D3 COQ2 S1PR4 SKP2 RNF125 ANAPC1 PRDX4 NUP35 MAP1LC3A PARP9 S100A9 SLC2A9 ZDHHC7 FMNL3 BCL11A COX20 PLEKHA1 ALDH3A2 MBLAC2 SOCS3 CR1 PYCARD EFL1 ATL2 NAA35 SESN1 CTDSPL2 PMEPA1 LZTFL1 RBAK PCBP2 ANKRD22 TSPAN17 SLC30A9 GK ANKRA2 YPEL1 NRBP1 B4GALT5 DIS3L CCDC171 SKP1 TRIM44 IMPACT DORIP1 ANKRD50 DSC2 CEP85L LMF2 OGFR OCRL LSG1 RBM47 NPL CNIH1 DUSP8 DNAJC10 TRIB1 DOK3 SLC9A7 KLRB1 KLHL14 MMP25 TNFRSF1A ZFHX3 CAPN8

Column: pone.0335513.s008.xlsx-SupTable9-Supplementary_Table_9_Genes_significantly_related_with_ABI_in_S-PrediXcan
Genes (147): MCOLN3 SMARCA4 RCHY1 TRMT61B PPP1R15A ZNF30 MARCHF9 PIAS3 HLA-DOA PICALM C1QA CCM2 LDLRAD3 S100A1 IP6K2 TBP ALDH7A1 TMEM183A OXCT1 SLC25A34 CYTH1 SS18L1 LRRC23 GGACT PF4 ZNF610 RAMAC C17orf107 DEF8 CEP20 HDLBP CTDSP2 PABPC1L GOLT1B MAIP1 CCL14 SCAMP5 DCAF6 PBX4 TADA2A PCGF2 CEP350 PIK3C3 ARHGEF12 TXNDC16 MC1R CEP85 TRIM38 LYNX1 CLASP1 PRRC1 POGLUT3 SNX27 PKIG SPTBN1 TGM2 SOWAHC SNX16 GRIN2D CWC25 KRT1 HPS6 SLC9A3 DNAJA2 FARP2 CNOT1 ARFIP2 PLS1 WDR25 MBLAC1 HCN3 ACOT8 CARD19 PRDX3 CAPS2 GATB SAP130 C11orf71 SPDYA APOA2 PCDH12 CABLES1 HM13 YAE1 TBC1D2B RAD51C SLC25A41 SRM RIDA SPSB2 NDUFB6 SLC35C1 SPA17 SENP7 CUBN GCLM ZBTB40 FBXL13 ZG16B ZNF780A CEP70 SIAE ARC RPS6KB2 PPP1CB S1PR5 RASAL3 GTF3C5 RETSAT WDR48 ITGA2 GALNT11 CTSS RABL2B MTAP RPS27L CHRNE NBR1 CFDP1 CEP192 HYCC2 PCNX1 MPC2 SLC16A1 PFN2 IQGAP2 CWC15 XRRA1 COPS6 MRPL42 LNP1 DDX55 SAP30L ANKFY1 EMC4 ACTG2 MAPKAP1 RAB7B TRIP4 NIFK ANKRD13D MGAM2 FHAD1 CARM1 ACACA TOMM22 ZNF420
